Paper: PMC10261190 (part 2 of 3)
Source: Rummagene, which extracts columns of genes from supplementary tables. Genes are given as human symbols even where the study used another organism, and not in the table's order.

Column: 401_2023_2583_MOESM2_ESM.xlsx-TableS4-Unnamed_7
Caption: Supplementary file 2 (XLSX 1118 kb)
Genes (2466): A4GALT, AAMDC, AARS1, AASS, ABCA10, ABCB9, ABCC5, ABCG1, ABHD16A, ABHD2, ABI1, ABLIM1, ABLIM3, ABRACL, ACAA1, ACAD9, ACAN, ACAT2, ACBD3, ACBD5, ACBD6, ACLY, ACOX3, ACSL3, ACSS3, ACTB, ACTG1, ACTR10, ADAM10, ADAM23, ADAMTS16, ADAMTS9, ADAR, ADAT1, ADAT2, ADCY10, ADCY8, ADCYAP1R1, ADGB, ADGRB3, ADGRD1, ADI1, ADPRS, AFG2B, AGO1, AGPAT5, AHCY, AIMP1, AIRIM, AKR1A1, AKT1S1, ALCAM, ALDH18A1, ALDH1L1, ALDH4A1, ALG1, ALG14, ALG3, ALG6, ALG9, ALK, ALKAL1, ALKAL2, ALKBH3, ALOXE3, ALX1, AMER2, AMZ2, ANAPC15, ANGEL2, ANGPTL4, ANK1, ANKH, ANKHD1, ANKRD11, ANKRD16, ANKRD17, ANKRD26, ANKRD27, ANKRD31, ANKRD34A, ANKRD34C, ANKRD35, ANKRD37, ANKRD40, ANKRD55, ANKRD6, ANLN, ANO10, ANO6, ANP32E, ANPEP, ANTXR1, ANXA3, ANXA5, ANXA7, AP1AR, AP1G1, AP1M1, AP2S1, AP3B2, AP3D1, AP3S2, APC, APC2, APEX1, APH1B, APMAP, ARB2A, ARC, AREL1, ARF3, ARF4, ARF5, ARGLU1, ARHGAP19, ARHGAP24, ARHGDIG, ARHGEF1, ARHGEF17, ARHGEF2, ARID1A, ARID5B, ARIH1, ARL4D, ARL5A, ARL6, ARL6IP1, ARL6IP5, ARMC1, ARMC9, ARPC1B, ARPC2, ARPP21, ARRB2, ARVCF, ASAH1, ASB1, ASB4, ASB8, ASCC2, ASCC3, ASCL1, ASCL2, ASH2L, ASPM, ASPSCR1, ASXL1, ATAD3B, ATAD5, ATCAY, ATF3, ATF6B, ATG13, ATG5, ATM, ATOH8, ATP5MC1, ATP5MJ, ATP6V0E2, ATP6V1A, ATP6V1B2, ATP6V1C2, ATP6V1F, ATP6V1G1, ATP6V1H, ATP8A1, ATPAF1, ATPAF2, ATPSCKMT, ATR, ATRN, ATXN1L, ATXN7, AVL9, AVPI1, AVPR1A, B3GALNT2, B3GALT4, B3GNT4, B4GALNT1, B4GALNT4, B4GALT5, BAG3, BAG6, BASP1, BAX, BAZ1A, BAZ1B, BBLN, BBS5, BCAP29, BCAS2, BCAS3, BCL10, BCL11A, BCL2L13, BCL2L2, BCL6, BCL7A, BCL7B, BCLAF1, BDKRB2, BDNF, BDP1, BEND6, BEND7, BHLHE22, BHLHE40, BHLHE41, BICDL1, BIRC6, BLCAP, BLOC1S3, BMI1, BMP4, BMP6, BOD1, BOK, BOLA1, BOLA3, BORCS8-MEF2B, BPNT2, BRD2, BRD8, BRI3BP, BTBD1, BTBD3, BTBD8, BTG2, BUB1, BUD31, C14orf119, C1QTNF2, C1QTNF4, C1RL, C1orf105, C1orf198, C22orf39, C4orf33, C5orf24, C5orf34, C8orf58, C8orf76, CA8, CAB39, CABCOCO1, CABIN1, CABYR, CACFD1, CACNA1D, CACNA1G, CACNA1H, CACNA2D3, CACNG4, CACUL1, CADM1, CADM2, CADM4, CADPS2, CALCOCO1, CALD1, CALM2, CAMK1D, CAMK2D, CAMKK2, CAMLG, CAMSAP2, CAMTA1, CAMTA2, CAP1, CAPN1, CAPNS1, CAPS2, CASC3, CASZ1, CAV1, CBLN2, CBR4, CBX1, CBX8, CCAR1, CCAR2, CCDC124, CCDC134, CCDC148, CCDC150, CCDC24, CCDC28B, CCDC57, CCDC6, CCDC97, CCHCR1, CCM2, CCN2, CCND1, CCND2, CCNDBP1, CCNG2, CCNJ, CCNL1, CCNT2, CCNYL1, CCP110, CCPG1, CCSAP, CCSER2, CCT3, CD164, CD2, CD200, CD59, CDADC1, CDC23, CDC42, CDC6, CDC73, CDCA8, CDH15, CDH23, CDH6, CDH7, CDH8, CDK13, CDK19, CDK5, CDK6, CDKAL1, CDPF1, CDS1, CDV3, CDX1, CDX2, CEBPZ, CELF4, CELSR2, CENPA, CENPH, CENPK, CENPL, CENPO, CENPU, CEP112, CEP250, CEP295, CEP350, CEP43, CEP44, CEP57, CEP72, CEP97, CEPT1, CERK, CFAP206, CFAP20DC, CFAP210, CFAP36, CFAP43, CFAP61, CFAP73, CFDP1, CFLAR, CGB7, CGRRF1, CHAF1A, CHAT, CHCHD3, CHD1, CHD6, CHEK1, CHFR, CHKA, CHMP4B, CHMP6, CHORDC1, CHRM2, CHRM3, CHRNA1, CHRNA4, CHRNA5, CHRNA7, CHST1, CHST11, CHURC1, CIAO2A, CIAO2B, CIC, CIDEA, CILK1, CIRSR, CLASP1, CLDN1, CLDN12, CLEC16A, CLIC4, CLK1, CLOCK, CLPP, CLVS1, CMTM4, CMTM6, CMTR1, CNBD1, CNEP1R1, CNIH1, CNIH4, CNMD, CNOT2, CNOT8, CNOT9, CNR1, CNST, CNTNAP2, COG1, COG6, COG7, COG8, COL11A1, COL14A1, COL1A1, COL25A1, COL26A1, COL2A1, COL4A1, COL6A2, COL6A6, COL8A1, COL9A3, COLEC12, COLGALT1, COMMD6, COPA, COPB1, COPS3, COPS6, COPZ1, COQ2, COQ7, CORO1B, CORO1C, CORO2B, COX11, COX14, COX15, COX17, COX7A2, COX7C, COX8A, COXFA4, COXFA4L2, CPD, CPNE1, CPSF6, CPT1C, CR2, CRACD, CRAMP1, CRBN, CREB3L1, CREB3L2, CREB5, CROCC, CRTAP, CRTC2, CRYZ, CSGALNACT2, CSMD1, CSMD2, CSMD3, CSNK1A1, CSNK1E, CSNK1G3, CSNK2A1, CSTF3, CSTPP1, CTDP1, CTDSP1, CTDSP2, CTDSPL2, CTNNA3, CUL3, CUL4A, CUTA, CUTC, CUX1, CWC15, CWF19L1, CWF19L2, CXCR4, CYB5B, CYB5D1, CYB5R5, CYFIP2, CYP1A1, CYP26A1, CYP2E1, CYP4V2, DAAM1, DAB1, DAB2IP, DAPK2, DAXX, DAZAP2, DBX2, DCAF13, DCAF7, DCAF8, DCAKD, DCHS2, DCK, DCLRE1A, DCP1A, DCPH1, DCTD, DCUN1D5, DDAH1, DDAH2, DDB1, DDC, DDHD1, DDHD2, DDX10, DDX21, DDX24, DDX27, DDX39A, DDX51, DDX59, DDX6, DEDD2, DENND1B, DENND2C, DEPDC1, DEPDC1B, DESI2, DET1, DFFB, DHCR7, DHDDS, DHTKD1, DHX15, DHX16, DHX30, DHX37, DHX40, DIABLO, DIAPH3, DIS3, DKK3, DLG2, DLG4, DLGAP1, DLL3, DLST, DLX1, DLX3, DMKN, DMRT1, DNAH7, DNAH9, DNAJA1, DNAJB11, DNAJC14, DNAJC16, DNAJC21, DNAJC27, DNM1L, DNMT3A, DNTTIP2, DOCK1, DOCK7, DPF3, DPP6, DPY19L3, DPY30, DPYSL4, DPYSL5, DRAM2, DRC2, DROSHA, DSCAM, DSCAML1, DSP, DUS3L, DUSP16, DUSP22, DUSP26, DUSP4, DYNC1I1, DYNC1I2, DYNC1LI1, DYNLL1, DYNLT1, DYNLT5, DYRK4, DZIP3, EBAG9, ECHDC1, ECI2, ECPAS, EDEM3, EDN1, EEF2, EEFSEC, EEPD1, EFCAB11, EFCAB12, EFCAB6, EFHD1, EFNA1, EFNB3, EGLN2, EGLN3, EGR1, EIF1AD, EIF2AK1, EIF2AK4, EIF2B2, EIF2B5, EIF2S1, EIF2S2, EIF3E, EIF5A2, ELAC2, ELAPOR2, ELMOD1, ELOVL3, ELOVL5, ELP3, EME1, EML5, EMSY, ENAH, ENO1, ENPP4, EPB41, EPB41L4A, EPHA4, EPHA7, EPHA8, EPM2A, EPS15, EPS8, ERCC4, ERCC6, ERGIC2, ERI2, ERI3, ERLEC1, ESD, ETFA, ETFB, ETFBKMT, ETS1, ETV1, ETV5, ETV6, EVC, EXOC1, EXOC6, EXOSC9, F11R, FAAP24, FADS1, FADS3, FAM110A, FAM117A, FAM131A, FAM133B, FAM13B, FAM161A, FAM171A2, FAM221A, FAM227B, FAM76A, FAM81A, FANCD2, FAR1, FARP2, FASTKD1, FAT4, FAXC, FBL, FBLN7, FBXL12, FBXL19, FBXL20, FBXL3, FBXL7, FBXO16, FBXO32, FBXO33, FBXO34, FBXO4, FBXO42, FBXO44, FBXO47, FBXO5, FBXO7, FBXO8, FCHSD2, FCRLB, FCSK, FDFT1, FDPS, FDXR, FERMT2, FERRY3, FEZF1, FGF12, FGF14, FH, FHIP2A, FHL3, FIBP, FIGN, FIGNL2, FIZ1, FJX1, FKBP14, FKBP3, FLOT1, FLRT1, FLRT2, FLRT3, FLT1, FLT3, FN3KRP, FNDC3B, FOSB, FOSL2, FOXA2, FOXD2, FOXG1, FOXI2, FOXI3, FOXK2, FOXO1, FRAS1, FRMD4B, FRMD8, FRS3, FRY, FRYL, FST, FSTL5, FTO, FURIN, FUT2, FUZ, FYRD1, FZD1, FZR1, G3BP2, GAB1, GAB4, GABPB2, GABRA4, GABRG1, GABRG2, GABRR1, GADD45G, GALK1, GALM, GALNT18, GANAB, GANC, GAR1, GAREM1, GAS2L2, GATAD1, GATAD2B, GBF1, GBP1, GDAP1, GDE1, GDF6, GDPD1, GEN1, GFI1, GFOD2, GGA2, GGCT, GHR, GIN1, GINS2, GJA3, GJA5, GLB1, GLCCI1, GLI2, GLI3, GLIS3, GLOD4, GLRA1, GLRA3, GLT1D1, GMDS, GNA13, GNAI2, GNG8, GNL2, GNPAT, GNS, GOLT1A, GPANK1, GPAT4, GPATCH1, GPATCH11, GPATCH4, GPATCH8, GPBP1, GPC1, GPC5, GPC6, GPHN, GPN2, GPN3, GPR12, GPR137, GPR15, GPR180, GPR19, GPSM2, GPT2, GPX4, GRB2, GREB1L, GRIA2, GRID2, GRIK4, GRIN1, GRIN2A, GRIN2B, GRIN3A, GRK2, GRK4, GRM7, GRSF1, GSC, GSPT1, GSTO2, GSX1, GTF2A2, GTF2E2, GTF2F1, GTF3A, GTF3C1, GTPBP1, GTPBP2, GTPBP3, H2AC15, H2AC16, H2AC17, H2AC21, H2AC25, H2AC4, H2AC6, H2AZ2, H2BC12, H2BC15, H2BC21, H2BC26, H3C11, H4C13, H4C16, H4C3, HACD2, HAND2, HAO1, HARS1, HAS2, HAT1, HAX1, HBM, HBP1, HDAC1, HDAC3, HDAC5, HDGF, HDLBP, HEATR1, HEATR3, HECW1, HELB, HELLS, HEMK1, HERC1, HERC3, HEXB, HGF, HIC1, HIF1AN, HIGD2B, HIPK3, HIRA, HIVEP3, HLA-B, HLA-DMA, HLA-DMB, HLA-E, HLF, HLX, HMBOX1, HMGA2, HMGB2, HMGCL, HMGN3, HMGN4, HMX2, HNRNPA0, HNRNPA1, HNRNPAB, HNRNPC, HOMER2, HOMEZ, HOOK2, HOXA1, HOXA3, HOXA6, HOXA9, HOXB13, HOXB4, HOXC12, HOXC4, HOXD9, HPSE, HR, HRAS, HS3ST1, HSBP1, HSBP1L1, HSD17B7, HSF2BP, HSPA14, HSPA1A, HSPA2, HSPA4L, HSPA9, HSPBP1, HSPG2, HTR1A, HTR5A, HTRA2, HYOU1, IARS1, IBA57, ID1, IDH1, IDH3A, IER2, IFIT3, IFRD1, IFT140, IFT46, IFT56, IFT80, IFT88, IGF2BP1, IGF2R, IGSF21, IGSF9B, IKBKB, IL12A, IL19, IL1RAP, ILF2, IMMP1L, IMMT, IMP3, IMP4, IMPA2, INCENP, ING1, ING5, INHBB, INIP, INO80B, INO80D, INPP4B, INPP5E, INS-IGF2, INSYN2A, IPMK, IPO4, IQCC, IQCH, IQGAP1, IRF2BP2, IRX1, IRX5, ISL1, ISL2, ISY1, ITGA1, ITGAE, ITGB7, ITPK1, ITPR2, ITSN1, ITSN2, JADE1, JAML, JARID2, JAZF1, JMY, JUNB, JUP, KANSL2, KBTBD11, KBTBD3, KCNA1, KCNA6, KCNAB1, KCNH1, KCNIP1, KCNIP4, KCNJ10, KCNJ11, KCNJ12, KCNJ3, KCNJ6, KCNJ8, KCNK3, KCNN2, KCNQ1, KCNQ5, KCTD8, KCTD9, KDELR2, KDM2A, KDM2B, KGD4, KHDC1, KHDRBS1, KIAA1217, KICS2, KIF13A, KIF13B, KIF18B, KIF19, KIF21B, KIF26B, KIF2A, KIF2C, KIF4B, KIFAP3, KIFC1, KIFC2, KIRREL3, KLC4, KLF10, KLF11, KLF12, KLHDC2, KLHDC9, KLHL11, KLHL14, KLHL20, KLHL28, KLHL29, KLHL7, KLRG1, KMT5A, KRABD5, KRT10, KRTAP5-11, KY, L3HYPDH, L3MBTL3, LACC1, LACTB, LAMA3, LAMA4, LAMTOR2, LANCL1, LANCL2, LAPTM4A, LARP4, LASP1, LCMT2, LDAH, LDB2, LDB3, LEMD2, LEPROTL1, LETMD1, LHFPL6, LHX4, LIMS2, LINGO3, LLGL2, LMAN2, LMLN, LMX1A, LMX1B, LNPEP, LPAR2, LPIN2, LPP, LRGUK, LRIF1, LRP4, LRPPRC, LRR1, LRRC1, LRRC20, LRRC23, LRRC3B, LRRC45, LRRC4C, LRRC75B, LRRCC1, LRSAM1, LRWD1, LSM1, LSM12, LSM2, LTA4H, LTBP4, LTO1, LTV1, LUC7L, LUC7L2, LURAP1L, LUZP1, LYNX1, LYPLA2, LYPLAL1, LYSMD2, LYSMD4, MACF1, MAD2L1, MAD2L2, MAFB, MAGEL2, MAGI2, MAK16, MAL2, MALL, MALSU1, MALT1, MAML2, MAN2B2, MAP2, MAP3K4, MAP3K5, MAP3K8, MAP4K5, MAPK11, MAPK14, MAPT, MARCKSL1, MARK1, MAST4, MAT2B, MATN1, MAZ, MB21D2, MBNL2, MBOAT7, MC1R, MCAT, MCC, MCCC1, MCCC2, MCM7, MCPH1, MCUB, MDC1, MDFI, MDGA1, ME1, MECOM, MED11, MED12L, MED13, MED15, MED17, MED25, MED28, MED29, MED30, MEI1, MEIS2, MEOX2, MEPCE, MET, METTL14, METTL22, MEX3C, MFGE8, MFSD2A, MGAT4A, MICOS10, MIDEAS, MIDN, MIF, MIGA1, MINDY2, MIOS, MISO1, MITF, MKLN1, MKRN1, MKRN2, MLH1, MLST8, MLXIPL, MMP17, MMP25, MOB1B, MOCS2, MON1A, MON1B, MORF4L1, MOSMO, MOSPD3, MOV10L1, MPC2, MPDU1, MPHOSPH6, MPHOSPH8, MPHOSPH9, MPZL1, MRAS, MRFAP1L1, MRGPRF, MRM3, MROH6, MRPL12, MRPL15, MRPL18, MRPL19, MRPL27, MRPL28, MRPL46, MRPS16, MRPS18A, MRPS18B, MRPS21, MRPS24, MRPS26, MRPS28, MRPS30, MRPS31, MRPS35, MRPS5, MSH5, MSH6, MSL2, MSRA, MSRB3, MSX1, MTARC2, MTCL3, MTFR1, MTFR1L, MTG2, MTHFS, MTMR12, MTMR14, MTMR9, MTR, MTRF1, MTRFR, MTSS2, MTUS1, MTX1, MUL1, MVB12B, MYBBP1A, MYCBP, MYCBP2, MYG1, MYH10, MYL12B, MYO5C, MYRF, MYRIP, MYT1L, MZF1, N4BP1, N4BP2L1, N4BP2L2, NAA15, NAA16, NAGK, NAGLU, NALF1, NAP1L4, NAPB, NAPEPLD, NAV2, NAXD, NAXE, NBR1, NCAM1, NCAN, NCAPD2, NCAPD3, NCDN, NCKAP5, NCLN, NCOA2, NCOA6, NCOR2, NDC1, NDE1, NDRG1, NDUFAF2, NDUFAF4, NDUFB6, NDUFB7, NDUFB8, NDUFS6, NDUFS7, NECAP1, NECTIN3, NEFM, NEGR1, NEIL3, NEK1, NEK4, NELL1, NELL2, NEMF, NES, NETO2, NEU1, NEURL3, NEUROD2, NF1, NFAT5, NFIA, NFKBIA, NFKBIL1, NFU1, NGDN, NIBAN1, NICN1, NIFK, NINJ2, NIP7, NIPAL3, NIT2, NKAPD1, NKIRAS1, NKTR, NKX2-2, NKX3-2, NKX6-1, NLRP14, NMB, NMD3, NME9, NMI, NMNAT1, NMT2, NNT, NOC2L, NOC3L, NOL7, NOM1, NOP2, NOS1, NOTCH3, NOTCH4, NPAS1, NPHP4, NPM1, NPM3, NR1D2, NR2C1, NR2F1, NR2F2, NR3C2, NRBF2, NRDE2, NRG3, NRIP3, NRP1, NRXN1, NRXN3, NSA2, NSF, NSFL1C, NSG1, NT5DC2, NTM, NTRK2, NUCB1, NUCKS1, NUDC, NUDT15, NUDT22, NUDT6, NUF2, NUFIP2, NUMBL, NUP107, NUP155, NUP188, NUP58, NUP98, NUS1, NXN, OAS3, OAT, OBSCN, ODAD4, ODF2L, OGA, OGFOD1, OLFML2B, ONECUT2, OPA1, OPCML, OPN3, OPTN, OR2W1, ORC2, ORC3, ORC6, OTUD3, OTUD4, OTUD6B, OTUD7B, OTX1, OTX2, OXGR1, OXSM, P2RX2, P3H1, P4HB, PACRGL, PAIP2, PAIP2B, PALD1, PALM, PALS1, PAN3, PAPOLG, PAPSS2, PAQR9, PARD3, PARP16, PARP4, PARP9, PASK, PATZ1, PAX1, PBLD, PBX1, PBX2, PCBP1, PCDH1, PCDH15, PCDH9, PCDHB4, PCDHB7, PCDHGA1, PCDHGA4, PCF11, PCLAF, PCMTD1, PCNA, PCNX3, PCSK5, PDCD10, PDCD11, PDCD6, PDE11A, PDE4A, PDE4D, PDE4DIP, PDE6D, PDE7B, PDGFRA, PDHX, PDLIM5, PDS5B, PDX1, PDXP, PEBP1, PELI3, PERP, PET117, PEX13, PEX19, PFDN2, PFDN5, PFN1, PFN4, PGAM5, PGLS, PGM3, PGR, PHF1, PHF20, PHF7, PHLDA1, PHLDA2, PHTF1, PI4K2A, PIAS3, PIGH, PIGL, PIGM, PIGP, PIGT, PIGY, PIGZ, PIH1D2, PIK3AP1, PIK3R3, PITX1, PITX2, PIWIL3, PJA2, PKM, PKN2, PLA2G1B, PLCL2, PLCZ1, PLD3, PLEC, PLEKHA6, PLEKHB2, PLEKHG3, PLEKHG5, PLEKHM3, PLK2, PLOD2, PLPP3, PLSCR1, PLXDC2, PMAIP1, PMF1, PMM1, PNKD, PNMA2, PNN, PNPT1, POC1A, PODXL2, POFUT4, POGLUT2, POLD1, POLD3, POLE4, POLG, POLI, POLM, POLR2E, POLR3B, POP1, POPDC1, POT1, POTEE, POU2F1, POU3F3, PPHLN1, PPID, PPIG, PPIL4, PPM1G, PPM1H, PPM1L, PPME1, PPP1R10, PPP1R12B, PPP1R14C, PPP1R18, PPP1R27, PPP1R35, PPP1R36, PPP1R42, PPP1R8, PPP1R9B, PPP2R5D, PPP3CA, PPP4R3A, PPP4R3B, PPP6R1, PPT2, PRCC, PRCP, PRDM10, PRDX1, PREPL, PRH1, PRICKLE1, PRIM2, PRKAB2, PRKAG2, PRKAR1B, PRKAR2A, PRKAR2B, PRKCZ, PRKG1, PRKRIP1, PRLHR, PRLR, PRMT6, PRMT8, PROS1, PRPF18, PRPSAP2, PRR14L, PRR16, PRR3, PRR5L, PRRG2, PRRG4, PRSS27, PRXL2A, PSD, PSIP1, PSKH1, PSMA1, PSMA4, PSMA7, PSMB1, PSMB4, PSMB9, PSMC1, PSMC4, PSMC5, PSMD3, PSMD6, PSMD8, PSME3IP1, PSMG2, PSPC1, PSTPIP2, PTBP1, PTBP2, PTCD1, PTCD2, PTCH1, PTDSS2, PTEN, PTF1A, PTGER4, PTGES3, PTGS2, PTH1R, PTMA, PTPN11, PTPN12, PTPN18, PTPRB, PTPRE, PTPRN2, PTPRO, PTPRT, PTPRU, PTPRZ1, PTS, PUS3, PUS7L, PUSL1, PYGO1, QKI, QRICH1, QTRT1, QTRT2, R3HCC1L, RAB11FIP1, RAB11FIP3, RAB12, RAB18, RAB1B, RAB2B, RAB30, RAB3C, RAB43, RAB4A, RAB5A, RABAC1, RABEP2, RABEPK, RABGGTA, RACK1, RAD17, RAD23B, RAD51AP2, RALGAPA1, RALYL, RAP1GAP, RAP1GDS1, RAPGEF3, RAPH1, RASAL2, RASGRF1, RASGRP3, RB1CC1, RBBP6, RBFA, RBL2, RBM15, RBM15B, RBM18, RBM22, RBM23, RBM25, RBM26, RBM33, RBM46, RBM47, RBMS1, RBP7, RBPMS, RC3H2, RCC2, RCCD1, RCOR2, RCSD1, RDH14, RECQL4, RECQL5, RETREG3, REX1BD, REXO2, RGL2, RGMB, RGS2, RHBDD1, RHOJ, RIC8B, RICTOR, RIF1, RING1, RIOK2, RIPK4, RLIG1, RMI2, RMND1, RMND5B, RNASE6, RNASEH2B, RNF122, RNF125, RNF126, RNF130, RNF135, RNF138, RNF150, RNF169, RNF187, RNF220, RNF39, RNF41, RNF6, RNF8, RO60, ROBO3, RP1, RPAP3, RPE, RPF2, RPIA, RPL19, RPL26L1, RPL32, RPL38, RPL39L, RPLP0, RPLP1, RPLP2, RPP30, RPP38, RPS10, RPS19, RPS21, RPS23, RPS27L, RPS29, RPS5, RPS6KA1, RPS6KA2, RPS6KA5, RPSA, RPUSD1, RPUSD3, RRAGC, RRAGD, RRAS2, RSBN1L, RSL1D1, RSPO2, RSRC2, RSRP1, RSU1, RTCA, RUNX1, RUSC1, RXRA, SACK1B, SACK1D, SACM1L, SACS, SALL1, SALL3, SALL4, SAMD1, SAMD12, SAMD3, SAMHD1, SAP30, SASH1, SATB2, SCAND3, SCD, SCHIP1, SCLT1, SCLY, SCOC, SCYL2, SDCBP2, SDHAF1, SDHAF2, SDHAF4, SDHB, SDK2, SDR39U1, SEC14L1, SEC23B, SELENON, SELENOO, SEMA3A, SEMA5A, SEMA6C, SEPHS2, SEPSECS, SERINC4, SERTM1, SESN1, SET, SETD2, SETDB2, SF3A1, SF3B2, SFRP2, SFRP4, SFRP5, SFT2D1, SFXN1, SGO2, SGPP1, SGSM1, SGSM3, SH3RF2, SH3YL1, SHANK1, SHC2, SHC4, SHF, SHKBP1, SHOX2, SHPRH, SHQ1, SIAH1, SIAH2, SIDT1, SIDT2, SIM2, SINHCAF, SIPA1, SIRT5, SIRT6, SIX4, SKAP2, SKI, SLAIN1, SLBP, SLC12A4, SLC12A5, SLC12A9, SLC16A9, SLC19A3, SLC20A1, SLC25A15, SLC25A24, SLC25A32, SLC25A37, SLC25A42, SLC25A44, SLC25A46, SLC29A2, SLC2A1, SLC2A11, SLC2A9, SLC30A3, SLC30A6, SLC32A1, SLC35C1, SLC35E3, SLC35F5, SLC35F6, SLC35G1, SLC36A1, SLC38A10, SLC38A3, SLC38A9, SLC39A10, SLC39A11, SLC39A9, SLC45A3, SLC46A2, SLC49A3, SLC49A4, SLC4A1AP, SLC60A1, SLC66A2, SLC67A2, SLC6A19, SLC6A5, SLC71A1, SLC8B1, SLC9A3, SLC9D1, SLCO2A1, SLCO5A1, SLFN5, SLIT3, SMAD7, SMIM14, SMIM8, SMNDC1, SMOC2, SMUG1, SMYD3, SNCA, SNIP1, SNRNP200, SNRNP40, SNRNP70, SNX16, SNX19, SNX33, SNX4, SNX9, SON, SORBS3, SORCS3, SORD, SOX5, SP2, SP3, SPAG1, SPAG16, SPAG9, SPAST, SPATA45, SPATA7, SPG11, SPINDOC, SPINK9, SPINT2, SPNS2, SPO11, SPOCK3, SPPL2B, SPRY1, SPRY4, SPRYD3, SPSB2, SPTAN1, SPTBN4, SPTLC1, SPTSSA, SPTSSB, SRBD1, SREK1IP1, SRGN, SRI, SRP54, SRP68, SRPK1, SRRM1, SRRM2, SRSF1, SRSF7, SS18L2, SSBP1, SSBP3, SSC4D, SSPN, ST18, ST3GAL3, ST3GAL5, ST6GALNAC3, ST7, ST8SIA1, STAG3, STAMBPL1, STARD13, STARD3, STARD7, STAT6, STIL, STIM1, STK35, STK36, STK40, STMN1, STN1, STRN, STRN3, STUB1, STUM, STX16, STX2, STX7, STX8, STXBP2, STXBP5L, STYX, SUCLG1, SUMO2, SUN1, SUN5, SUOX, SUPT16H, SUPV3L1, SUSD5, SV2B, SWAP70, SYF2, SYNDIG1, SYNDIG1L, SYNE3, SYNGAP1, SYNPO2, SYNRG, SYS1, SYT1, SYT11, SYT14, SYT2, TAB2, TACO1, TACR1, TACR3, TAF12, TAF13, TAF6L, TAF8, TAF9, TAFA2, TAFA4, TAGLN2, TAP2, TAPBP, TAPBPL, TASOR2, TATDN1, TBC1D14, TBC1D24, TBC1D2B, TBC1D31, TBCCD1, TBL3, TBR1, TBX20, TBXA2R, TCAF1, TCEA2, TCEANC2, TCERG1, TCF15, TCP1, TCP11L2, TDRD3, TDRD9, TEC, TECR, TECTA, TEF, TERF2, TESK2, TEX264, TEX30, TFAP2A, TFAP2D, TFB1M, TFDP1, TFR2, TGFB1, TGFB2, TGFBI, THADA, THAP1, THAP3, THAP9, THBS3, THNSL2, THOP1, THRAP3, THUMPD2, THUMPD3, THYN1, TIAM1, TIGD1, TIMM8B, TIMMDC1, TIPRL, TJAP1, TKFC, TLE6, TLR10, TMBIM4, TMC4, TMCC1, TMCO1, TMED2, TMED7-TICAM2, TMEM101, TMEM107, TMEM109, TMEM11, TMEM120B, TMEM128, TMEM131L, TMEM132C, TMEM138, TMEM141, TMEM150A, TMEM150C, TMEM167B, TMEM169, TMEM171, TMEM185B, TMEM201, TMEM219, TMEM260, TMEM263, TMEM39A, TMEM39B, TMEM41A, TMEM42, TMEM44, TMEM63A, TMEM86A, TMEM92, TMEM9B, TMPRSS2, TMTC4, TNC, TNFRSF11B, TNFRSF1A, TNIK, TNRC18, TNRC6B, TNXB, TOB2, TOLLIP, TOMM34, TOP1, TOP2A, TOP2B, TOR1AIP1, TOR3A, TOX3, TP53I13, TPD52L1, TPGS1, TPGS2, TPM1, TPPP, TPX2, TRAF3, TRAFD1, TRAK2, TRAM1, TRAPPC12, TRAPPC13, TRAPPC4, TRAPPC9, TRERF1, TRIB1, TRIB2, TRIM10, TRIM24, TRIM26, TRIM27, TRIM31, TRIM36, TRIM38, TRIM62, TRIM9, TRIOBP, TRMT10C, TRMT1L, TRNT1, TRPC4, TRPC6, TSG101, TSHZ1, TSN, TSPAN12, TSPAN17, TSPAN3, TSPAN9, TSPO2, TSPYL4, TTBK2, TTC23, TTC27, TTC33, TTC39A, TTF2, TTLL12, TTPAL, TUBB2B, TUBE1, TUBGCP5, TULP3, TUSC1, TUSC2, TUT4, TWIST1, TWSG1, TXNL4B, U2AF1, U2AF1L4, U2SURP, UBA6, UBAP2, UBE2C, UBE2D3, UBE2K, UBE2L3, UBE2L6, UBE2M, UBE2R2, UBE2S, UBE3A, UBL3, UBL5, UBL7, UBR2, UFD1, UFM1, UFSP2, UGP2, UMODL1, UMPS, UNC13A, UNC13B, UNC5A, UNC5B, UNC5C, UPF1, UPF2, UQCR10, UQCRC2, URM1, USP15, USP2, USP32, USP36, USP39, USP48, USP53, UTF1, UTP15, UTP3, UVRAG, VAMP1, VAMP3, VASH1, VASH2, VASP, VAT1L, VAV3, VAX2, VCAN, VCPIP1, VGLL4, VHL, VPS11, VPS18, VPS26A, VPS26C, VPS36, VPS37C, VPS39, VPS4B, VPS53, VPS8, VSTM2A, VTI1A, VWA2, VWA8, VWC2, VWC2L, WAPL, WASHC3, WASHC4, WASHC5, WBP1, WBP2NL, WDR17, WDR26, WDR33, WDR35, WDR36, WDR47, WDR5B, WDR6, WDR62, WDR7, WDR73, WDR75, WDR76, WDR82, WDR89, WDR90, WFDC3, WHR1, WIPF1, WIPI2, WLS, WNT10A, WRAP53, WWOX, WWP2, XAB2, XKR4, XKR5, XPO5, XXYLT1, YAE1, YBX3, YEATS4, YIPF2, YJU2, YLPM1, YTHDC2, ZBP1, ZBTB11, ZBTB16, ZBTB18, ZBTB24, ZBTB46, ZBTB9, ZC3H12C, ZC3H15, ZC3H3, ZC3H4, ZDHHC14, ZDHHC21, ZDHHC24, ZDHHC4, ZER1, ZFAND2A, ZFHX4, ZFP1, ZFP36L1, ZFP69, ZFP82, ZFYVE1, ZFYVE26, ZFYVE27, ZFYVE28, ZHX2, ZIC1, ZKSCAN8, ZMIZ1, ZMIZ2, ZMYM1, ZNF121, ZNF132, ZNF141, ZNF197, ZNF20, ZNF200, ZNF219, ZNF226, ZNF230, ZNF248, ZNF25, ZNF253, ZNF260, ZNF267, ZNF285, ZNF287, ZNF311, ZNF318, ZNF322, ZNF333, ZNF337, ZNF354C, ZNF358, ZNF395, ZNF398, ZNF408, ZNF419, ZNF438, ZNF442, ZNF446, ZNF462, ZNF48, ZNF488, ZNF493, ZNF502, ZNF526, ZNF530, ZNF532, ZNF543, ZNF544, ZNF548, ZNF559, ZNF561, ZNF570, ZNF585A, ZNF589, ZNF598, ZNF599, ZNF611, ZNF613, ZNF615, ZNF623, ZNF628, ZNF639, ZNF644, ZNF660, ZNF664, ZNF672, ZNF684, ZNF69, ZNF691, ZNF692, ZNF703, ZNF740, ZNF768, ZNF772, ZNF774, ZNF775, ZNF784, ZNF787, ZNF789, ZNF790, ZNF793, ZNF804A, ZNF804B, ZNF805, ZNF823, ZNF844, ZNF878, ZNF879, ZNF880, ZNHIT1, ZNHIT6, ZSCAN1, ZSCAN12, ZSCAN16, ZSWIM1, ZSWIM2, ZSWIM7, ZWINT, ZZEF1, ZZZ3

Column: 401_2023_2583_MOESM2_ESM.xlsx-TableS5-Unnamed_1
Caption: Supplementary file 2 (XLSX 1118 kb)
Genes (45): ADD1, BCCIP, CCAR1, CCHCR1, CNOT2, CNOT4, DCP1B, DYRK3, EIF2A, EIF3A, EIF4A3, EIF4B, EIF4G2, EIF4H, EWSR1, FNDC3B, GPBP1L1, HSPB1, KPNA1, KPNA2, LSM12, LSM5, LUZP1, MAPT, MBNL1, MSI1, OTUD4, PARK7, PAX1, PRMT1, R3HDM1, RBM47, RNASET2, RPS3A, RPTOR, SAMD4A, SAMD4B, SPATS2L, STAU1, SYNCRIP, TRAF3IP2, TRAPPC9, TSLIG3A, XPO1, YTHDC2

Column: 401_2023_2583_MOESM2_ESM.xlsx-TableS5-Unnamed_3
Caption: Supplementary file 2 (XLSX 1118 kb)
Genes (22): ADCY1, AIMP1, ALDH1B1, DNAJB12, EIF4A3, EIF4G2, ELAVL3, EWSR1, FRY, INTS4, KCNQ2, MSI1, NCOA5, OTUD4, PABPN1, PRMT8, SAMD4B, SERAC1, SLC25A33, STAU1, SYNCRIP, TSLIG3A

Column: 401_2023_2583_MOESM2_ESM.xlsx-TableS5-Unnamed_5
Caption: Supplementary file 2 (XLSX 1118 kb)
Genes (85): ADAR, ANKHD1, ANKRD17, ASCC3, BAG3, CASC3, CCAR1, CCDC124, CCHCR1, CDV3, CNOT2, CNOT8, DAZAP2, DCP1A, DDX21, DDX6, DHX30, DNAJA1, DNAJC21, DZIP3, EIF3E, FBL, FNDC3B, G3BP2, GPBP1, GRSF1, HAX1, HDLBP, HNRNPA0, HNRNPA1, HNRNPAB, HNRNPC, HSPBP1, IGF2BP1, ILF2, KHDRBS1, LARP4, LSM1, LSM12, LSM2, LUZP1, MAPT, MBNL2, MEX3C, MKRN2, MRPS5, NPM1, NUFIP2, NUP98, OTUD4, PAN3, PAX1, PCBP1, PDCD6, PDX1, PFN1, PNPT1, PPP1R8, PSPC1, PTBP1, QKI, RBM15, RBM25, RBM47, RBMS1, RC3H2, RCC2, RPS10, RPS19, SLBP, SNRNP200, SRP68, SRPK1, TDRD3, TNRC6B, TRAPPC9, UBAP2, UPF1, UPF2, WDR62, YLPM1, YTHDC2, ZBP1, ZFP36L1, ZNF598
